Source: Rummagene, which extracts columns of genes from supplementary tables. Genes are given as human symbols even where the study used another organism, and not in the table's order.

Genes (304): ABCB1, ABCC10, ABCC3, ABL1, ABL2, AGR2, AKT1, AKT2, AKT3, ALCAM, ALDH1A2, ALK, APC, AR, ARAF, AREG, ARID1A, ASNS, ATM, ATR, ATRX, AURKA, AURKB, AURKC, B2M, BAP1, BCL2, BCOR, BCR, BIRC5, BIRC7, BRAF, BRCA1, BRCA2, BRD2, BRD3, BRD4, BTK, CALR, CASP8, CBFB, CBL, CBLC, CCND1, CCND2, CCND3, CCNE1, CD274, CD44, CDH1, CDK12, CDK4, CDK6, CDKN1A, CDKN1B, CDKN2A, CDKN2B, CDKN2C, CEBPA, CFLAR, CHEK2, CIP2A, COL1A1, CRKL, CRLF2, CSF1R, CSF3R, CTLA4, CTNNB1, CXCR4, DDR1, DDR2, DDX43, DEFA1, DKK1, DNMT1, DNMT3A, DOT1L, DPYD, DUSP6, ECSCR, EGF, EGFR, EIF4EBP1, EPAS1, EPHA2, EPHA3, EPHB4, ERBB2, ERBB3, ERBB4, ERCC1, ERCC2, ERCC4, ERCC6, EREG, ERG, ERRFI1, ESR1, ETS2, EZH2, FANCA, FANCC, FAT1, FBXW7, FCGR3A, FGF1, FGF2, FGF3, FGF4, FGFR1, FGFR2, FGFR3, FGFR4, FLCN, FLT1, FLT3, FLT4, FNTB, FOS, FOXA1, FOXP3, FRS2, GAS6, GATA2, GATA3, GFM1, GNA11, GNAQ, GNAS, GSTP1, HAVCR2, HDAC2, HDAC9, HGF, HIF1A, HLA-C, HLA-DRA, HMOX1, HRAS, HSPA5, HSPB1, HSPH1, IDH1, IDH2, IGF1R, IGF2, IL7R, INPP4B, JAK1, JAK2, JAK3, JUN, KDR, KIT, KMT2A, KRAS, LRP1B, MAGEH1, MAP2K1, MAP2K2, MAP2K4, MAP3K1, MAP3K4, MAPK1, MAPK3, MAPK8, MCL1, MDM2, MDM4, MED12, MERTK, MET, MGMT, MITF, MLH1, MMP2, MMP9, MPL, MRE11, MSH2, MSH3, MSH6, MTAP, MTHFR, MTOR, MYC, MYCL, MYCN, MYD88, NAPRT, NF1, NF2, NOTCH1, NOTCH2, NOTCH3, NOTCH4, NPM1, NQO1, NRAS, NRG1, NT5C2, NT5E, NTRK1, NTRK3, PAK1, PALB2, PBK, PBRM1, PDCD4, PDGFB, PDGFRA, PDGFRB, PDPK1, PGR, PIK3CA, PIK3CB, PIK3CD, PIK3R1, PIK3R2, PLCG2, PML, PMS2, POLE, POU5F1, PPP1R15A, PRKAA2, PRKCH, PROM1, PTCH1, PTEN, PTGS2, PTP4A3, PTPN11, PTPRB, PTPRD, PTPRT, RAB35, RAC1, RAD23B, RAD50, RAD51, RAD51C, RAF1, RARA, RB1, RET, RHEB, RICTOR, RIT1, RNF43, ROBO4, ROS1, RPS6, RRM1, RRM2, RSF1, RSPO2, RUNX1, SERPINB3, SETD2, SF3B1, SGK1, SH2B3, SIRT1, SLCO1B1, SLFN11, SMAD4, SMARCA1, SMARCA4, SMARCB1, SMO, SOCS1, SOX10, SRC, SRSF2, STAG2, STAG3, STK11, STMN1, SUZ12, SYK, TBK1, TET2, TFF3, TIMP1, TMPRSS2, TOP1, TOP2A, TP53, TSC1, TSC2, TUBB3, TYMS, U2AF1, UGT1A1, VEGFA, VHL, WEE1, WT1, XPO1, XRCC1, ZEB1, ZNRF3
Column: 13073_2018_529_MOESM1_ESM.xlsx-Suppl_Table1-PREDICTIVE_BIOMARKERS
Caption: preclinical and the cancer type. As a result, we have selected the following databases: (**1**)  List of predictive biomarkers. (XLSX 14 kb)

Genes (1160): A2M, A2ML1, AARD, ABCA3, ABCC9, ABRA, ACOT9, ACRBP, ACSM4, ADAM28, ADAM32, ADAM7, ADAM9, ADAMDEC1, ADCY8, ADCYAP1, ADGRA2, ADHFE1, ADIPOR2, ADRA1A, ADRB3, AEBP2, AGPAT5, AICDA, AIFM1, AKAP17A, AKAP3, ALAS2, ALG10, ALKBH6, AMELY, AMN1, ANGPT1, ANGPT2, ANKRD26, ANKRD46, ANO2, ANXA13, AP1G1, AP5S1, APLN, APLP1, APOBEC1, APOC1, APOC2, APOC4, APOE, APOLD1, APOO, ARFGEF1, ARHGAP4, ARHGDIB, ARHGEF1, ARHGEF10, ART4, ASAH1, ASAP1, ASH2L, ASMT, ASMTL, ATAD2, ATF7IP, ATG2B, ATN1, ATP1A3, ATP6AP1, ATP6V0D2, ATP6V1A, ATP6V1B2, ATP6V1C1, ATXN1L, AZIN1, B3GNT8, B4GALNT3, BAALC, BAG4, BCAM, BCAT1, BCKDHA, BCL11B, BCL2L14, BCORL1, BHLHE41, BICD1, BIN3, BLK, BLOC1S3, BMAL2, BMP1, BNIP3L, BORCS5, BPY2, BPY2B, BPY2C, BRF2, BRMS1L, C10orf71, C12orf57, C12orf60, C12orf71, C18orf21, C1R, C1RL, C1S, C2CD5, C3AR1, C3orf70, C8orf34, C8orf44-SGK3, C8orf48, C8orf58, C8orf74, C8orf76, CA1, CA13, CA2, CA3, CACNA1C, CACNA2D4, CADM4, CALB1, CALB2, CAPNS1, CAPRIN2, CAPZA3, CBLC, CCAR2, CCDC25, CCDC77, CCDC91, CCN4, CCND2, CCNE2, CCR9, CD163, CD163L1, CD177, CD24, CD27, CD4, CD69, CD79A, CD9, CD93, CD99, CDC25B, CDCA2, CDCA3, CDH17, CDH23, CDKN1B, CDKN2A, CDKN2B, CDY1, CDY1B, CDY2A, CDY2B, CEACAM1, CEACAM16, CEACAM19, CEACAM20, CEACAM21, CEACAM3, CEACAM4, CEACAM5, CEACAM6, CEACAM7, CEACAM8, CELF4, CETN1, CFAP418, CFAP44, CFAP53, CHD4, CHMP1B, CHMP4C, CHMP7, CHRNA2, CHST4, CIBAR1, CIC, CKM, CLASRP, CLDN23, CLEC12A, CLEC12B, CLEC1A, CLEC1B, CLEC2A, CLEC2B, CLEC2D, CLEC4A, CLEC4C, CLEC4D, CLEC4E, CLEC6A, CLEC7A, CLEC9A, CLIP3, CLN8, CLPTM1, CLSTN3, CLU, CLUL1, CMAS, CMKLR1, CMTR2, CNBD1, CNDP1, CNFN, CNGB3, CNOT7, COL14A1, COL22A1, COLEC10, COLEC12, COPS5, COPS7A, COX6C, COX7A1, CPA6, CPNE3, CPQ, CRACR2A, CREBL2, CRISPLD1, CRLF2, CSF2RA, CSGALNACT1, CSMD1, CSMD3, CSPP1, CST11, CST8, CSTL1, CTAG1A, CTAG1B, CTAG2, CTHRC1, CTSB, CXCL17, CXXC1, CXorf58, CYRIB, DAZ1, DAZ2, DAZ3, DAZ4, DCAF13, DCAF4L2, DCP1B, DCSTAMP, DCTN6, DDHD2, DDX11, DDX3Y, DDX47, DECR1, DEDD2, DEFA1, DEFA1B, DEFA3, DEFA4, DEFA5, DEFA6, DEFB1, DEFB103A, DEFB104A, DEFB104B, DEFB105A, DEFB105B, DEFB106A, DEFB106B, DEFB107A, DEFB107B, DEFB109B, DEFB130A, DEFB134, DEFB135, DEFB136, DEFB4A, DENND5B, DEPTOR, DERA, DERL1, DHODH, DHRSX, DHX38, DIPK2B, DKC1, DLC1, DLGAP2, DMAC2, DMPK, DMRTC2, DMTN, DMWD, DNAAF11, DNAI7, DNASE1L1, DNM1L, DOCK5, DOK2, DPPA3, DPY19L4, DPYS, DPYSL2, DSCC1, DUSP16, DUSP21, DUSP26, DUSP4, DYRK4, E2F5, EBAG9, EBF2, EFCAB5, EFR3A, EGR3, EIF1AY, EIF2S3, EIF3E, EIF3H, EIF4EBP1, ELAC1, ELF4, ELOC, ELP2, ELP3, EMC10, EMC2, EMD, EMG1, EMILIN2, EML2, EMP1, ENO2, ENOSF1, ENOX2, ENPP2, ENTPD4, ENY2, EPHX2, EPS8, ERC1, ERCC1, ERCC2, ERF, ERGIC2, ERI1, ERICH1, ERICH4, ERICH5, ERLIN2, ERP27, ESCO2, ESRP1, ETFBKMT, ETFRF1, ETHE1, ETNK1, ETV6, EXOC3L2, EXOSC5, EXT1, EXTL3, EYA1, FABP12, FABP4, FABP5, FABP9, FAM135B, FAM167A, FAM234B, FAM3A, FAM50A, FAM86B1, FAM86B2, FAM90A1, FAM90A10, FAM90A14, FAM90A18, FAM90A19, FAM90A7, FAM90A8, FAM90A9, FAM91A1, FAR2, FAT2, FBXL14, FBXO16, FBXO25, FBXO32, FBXO43, FBXO46, FDFT1, FER1L6, FERRY3, FGD4, FGF17, FGF20, FGF23, FGF6, FGFR1, FGFR1OP2, FGL1, FHIP2B, FHOD3, FKBP4, FLNA, FOSB, FOXA3, FOXJ2, FOXM1, FSBP, FZD3, FZD6, G6PD, GAB3, GABARAPL1, GALNT8, GAPDH, GATA4, GDAP1, GDF3, GDF6, GDI1, GEM, GEMIN7, GFRA2, GFUS, GGNBP2, GIPR, GLI2, GMPS, GNB3, GNRH1, GOLT1B, GOT1L1, GPR119, GPR143, GPR162, GPR19, GPR4, GPRC5A, GPRC5D, GRAMD1C, GRHL2, GRIK5, GRIN2B, GSDMC, GSG1, GSK3A, GSR, GTF2E2, GTPBP6, GUCY2C, GYS2, GZF1, H2AJ, H3-5, H4C16, HAS2, HCFC1, HCST, HEBP1, HEY1, HHLA1, HLX, HMBOX1, HNF4G, HP, HPR, HR, HSFY1, HSFY2, HSPB7, HTRA4, HYDIN, IAPP, IFFO1, IKBKG, IL34, IL3RA, IL7, IMPA1, ING4, INTS10, INTS13, INTS8, INTS9, IPO8, IQSEC3, IRAG2, IRAK1, IRF2BP1, IRGC, IRGQ, ITFG2, ITPR2, JPH1, KBTBD11, KCNA1, KCNA5, KCNA6, KCNB2, KCNJ8, KCNK9, KCNN4, KCNQ3, KCNS2, KCNU1, KCNV1, KCTD9, KDM5A, KDM5D, KDM6A, KHDRBS3, KIAA1328, KIF13B, KIRREL2, KLC3, KLF10, KLHL15, KLHL38, KLHL42, KLRB1, KLRC1, KLRC2, KLRC3, KLRC4, KLRD1, KLRF1, KLRF2, KLRG1, KLRK1, KRAS, LACTB2, LAG3, LAGE3, LAPTM4B, LDHB, LEPROTL1, LETM2, LGI3, LIPE, LMNTD1, LMO3, LONRF1, LOXL2, LPAR5, LPCAT3, LPIN2, LPL, LRATD2, LRFN3, LRP12, LRP6, LRRC23, LRRC69, LRRCC1, LRTM2, LSM1, LTBR, LY96, LYPD3, LYPD4, LYPD5, LZTS1, M6PR, MAGOHB, MAL2, MANSC1, MAP4K1, MAPK4, MARK4, MARVELD3, MATN2, MAVS, MBD1, MBOAT4, MCMDC2, MCPH1, MDN1, ME2, MECP2, MED21, MED30, MEGF8, METTL4, MEX3C, MEX3D, MFAP5, MFHAS1, MGP, MGST1, MICAL1, MICU3, MISO1, MLF2, MME, MMP16, MOCOS, MRFAP1, MRO, MRPL13, MRPL51, MRPS28, MRPS35, MSC, MSR1, MSRA, MTAP, MTBP, MTDH, MTERF3, MTMR7, MTMR9, MTSS1, MTSS2, MTUS1, MYBL1, MYC, MYO5B, MYOM1, MYOM2, MYPOP, NAA10, NAA50, NACAD, NANOG, NANOGNB, NAPB, NAT1, NAT2, NBN, NCALD, NCAPD2, NCAPG2, NCOA2, NDC80, NDRG1, NDUFA9, NDUFAF6, NDUFB9, NECAB1, NECAP1, NECTIN2, NEFL, NEFM, NEIL2, NEUROD6, NFKBID, NINJ2, NIPAL2, NKPD1, NKX2-6, NKX3-1, NLGN4Y, NOP2, NPHS1, NPM2, NRG1, NRIP2, NSD3, NSMCE2, NTAQ1, NTF3, NUDCD1, NUDT18, NUGGC, NXT1, NYNRIN, OBSCN, OC90, OCRL, ODF1, OLR1, OPA3, OPN1LW, OPN1MW, OPN1MW2, OR10P1, OR6C68, OSGIN2, OSR2, OTUD6B, OVCH1, OXR1, P2RY8, P3H3, PABPC1, PAFAH1B3, PAG1, PANK2, PARP11, PBK, PCDH11Y, PCM1, PCYT1B, PDE3A, PDE6H, PDGFRL, PDK3, PDLIM2, PDP1, PEBP4, PEX2, PEX5, PGBD3, PHB2, PHC1, PHF20L1, PHLDB3, PHLPP2, PHYHIP, PI15, PIANP, PIK3AP1, PIK3C2G, PIK3C3, PINX1, PIP4P2, PIWIL2, PKD1L3, PKHD1L1, PKIA, PKNOX2, PKP2, PLAUR, PLBD1, PLCH1, PLCZ1, PLEKHA2, PLEKHA5, PLEKHF2, PLEKHG6, PLPBP, PLPP5, PLXNA1, PLXNA3, PLXNC1, PMFBP1, PMP2, PNMA2, PNOC, POLA1, POLR1G, POLR2I, POLR2K, POLR3D, POM121L12, POP1, POU2F2, POU5F1B, PPFIBP1, PPFIBP2, PPIF, PPM1N, PPP1R13L, PPP1R3B, PPP1R42, PPP2CB, PPP2R2A, PPP2R3B, PPP3CC, PRAG1, PRB1, PRB2, PRB3, PRB4, PRDM14, PREX2, PRH1, PRH2, PRMT8, PRR19, PRR4, PRSS55, PRY, PRY2, PSD3, PSG1, PSG11, PSG2, PSG3, PSG4, PSG5, PSG6, PSG7, PSG8, PSG9, PSKH2, PSMD7, PTDSS1, PTHLH, PTK2B, PTMS, PTPN6, PTPN9, PTPRO, PURG, PVR, PYROXD1, PZP, QPCTL, R3HCC1, RAB11FIP1, RAB33A, RABAC1, RAD21, RAD51AP1, RAD52, RAD54B, RALGAPA1, RALYL, RASGRP4, RASSF8, RBIS, RBM12B, RBMX2, RBMY1A1, RBMY1B, RBMY1D, RBMY1E, RBMY1F, RBMY1J, RBP5, RBPMS, RDH10, RECQL, REEP4, RELB, RENBP, REP15, RERG, RERGL, RESF1, RGS22, RHNO1, RHOBTB2, RIDA, RIMKLB, RIMS2, RIPK2, RIT2, RMDN1, RNF122, RNF139, RNF19A, RNF24, RNF43, RNPS1, RP1L1, RPL10, RPL30, RPL7, RPRD1A, RPS19, RPS4Y2, RRM2B, RSPH6A, RSPO2, RTN2, RUNX1T1, RYR1, SACK1A, SAMD12, SAMD9L, SARAF, SASH3, SAT1, SBSPON, SCARA3, SCARA5, SCNN1A, SDC2, SDHAF1, SDK1, SF3B3, SFTPC, SGCZ, SGK3, SH2D4A, SHANK1, SHOX, SIDT1, SIN3A, SINHCAF, SIX5, SKA1, SLA, SLC10A3, SLC10A5, SLC15A5, SLC18A1, SLC25A14, SLC25A32, SLC25A37, SLC26A7, SLC2A14, SLC2A3, SLC30A8, SLC33A1, SLC35G5, SLC38A12, SLC39A14, SLC39A6, SLC6A12, SLC6A13, SLC7A13, SLC7A2, SLC8A2, SLCO1A2, SLCO1B1, SLCO1B3, SLCO1B3-SLCO1B7, SLCO1C1, SLCO5A1, SMAD4, SMCHD1, SMCO2, SMCO3, SMG9, SNRPD2, SNTB1, SNX16, SNX31, SORBS3, SOX5, SOX7, SPAG1, SPAG11A, SPAG11B, SPICE1, SPRED3, SPSB2, SPTBN2, SPX, SQLE, SRRM5, SSPN, SSTR4, ST3GAL1, ST8SIA1, STAR, STAU2, STC1, STK3, STK38L, STMN2, STMN4, STRAP, STYK1, SULF1, SUPT20HL2, SYBU, SYMPK, SYNE4, SYT10, TACC1, TAF2, TAPBPL, TAS2R10, TAS2R13, TAS2R14, TAS2R19, TAS2R20, TAS2R30, TAS2R31, TAS2R42, TAS2R43, TAS2R46, TAS2R50, TAS2R7, TAS2R8, TAS2R9, TAT, TATDN1, TBC1D31, TBC1D8B, TBCB, TBL1Y, TCF24, TDRP, TEAD4, TERF1, TEX101, TEX15, TEX2, TEX28, TG, TGFBR3, TGIF2LY, THAP8, THBD, THOC1, TIGAR, TKTL1, TM2D2, TM7SF3, TMEM145, TMEM187, TMEM52B, TMEM64, TMEM65, TMEM67, TMEM70, TMEM71, TMEM74, TMEM91, TMSB4Y, TMTC1, TNFRSF10A, TNFRSF10B, TNFRSF10C, TNFRSF10D, TNFRSF11B, TNFRSF1A, TNKS, TOMM40, TP53INP1, TPD52, TPGS2, TPI1, TRAM1, TRAPPC6A, TRAPPC9, TRHR, TRIB1, TRIM35, TRIQK, TRMT9B, TRPA1, TRPS1, TSHR, TSLIG3C, TSPAN11, TSPAN9, TSPY1, TSPY2, TSPY3, TSPY4, TSPYL5, TULP3, TUSC3, TXNDC17, TXNL4B, TYMS, TYROBP, TYW2, UBE2W, UBL4A, UBR4, UBR5, UBXN8, UNC5D, UPF3A, UQCRB, USF3, USP14, USP17L2, USP5, USP9Y, UTP14A, UTP23, UTY, VAC14, VAMP1, VASP, VCPIP1, VCY, VCY1B, VIRMA, VPS13B, VPS37A, VWF, VXN, WASHC5, WBP11, WDR62, WNK1, WNT5B, WRN, WWP1, XG, XKR5, XKR6, XKR9, XPNPEP2, XPO7, XRCC1, XXYLT1, YARS2, YBX3, YES1, YWHAZ, ZBED1, ZBTB10, ZBTB40, ZC2HC1A, ZDHHC2, ZDHHC9, ZFAND1, ZFAT, ZFHX3, ZFHX4, ZFPM2, ZFX, ZFY, ZHX1, ZHX2, ZMIZ1, ZNF112, ZNF146, ZNF155, ZNF180, ZNF19, ZNF221, ZNF222, ZNF223, ZNF224, ZNF225, ZNF226, ZNF227, ZNF229, ZNF23, ZNF230, ZNF233, ZNF234, ZNF235, ZNF280C, ZNF283, ZNF284, ZNF285, ZNF296, ZNF382, ZNF384, ZNF395, ZNF404, ZNF407, ZNF428, ZNF45, ZNF461, ZNF526, ZNF565, ZNF572, ZNF574, ZNF575, ZNF576, ZNF596, ZNF703, ZNF704, ZNF705A, ZNF705D, ZNF705G, ZNF706, ZNF716, ZNF747, ZNF821
Column: 13073_2018_529_MOESM2_ESM.xlsx-MASTER-02-Gene_Symbol
Caption: structural variations that might lead to gene fusions. On average, coverage was 133× and 1**2**  Summary of NCT MASTER cohort. (XLSX 334 kb)

Genes (66): ACER2, ACO1, ANXA13, ARIH2, C14orf39, C9orf72, CAAP1, CACNA1B, CDKN2A, CDKN2B, DENND4C, DMRTA1, ELAVL2, EQTN, FSIP2, GLI1, IFNA1, IFNA10, IFNA13, IFNA14, IFNA16, IFNA17, IFNA2, IFNA5, IFNA6, IFNA7, IFNA8, IFNE, IFNK, IFT74, KLHL9, LAMB3, LCN8, LINGO2, LRRC19, MACF1, MAN1A2, MOB3B, MTAP, OR4F16, OR4F29, OR4F3, OR4F5, PCDH9, PIK3CA, PKHD1L1, PLAA, PTEN, RALBP1, RIGI, RP1L1, RPS6, RPS6KA6, RPSA2, SHPRH, SLC12A7, SLC24A2, SLC25A20, SLC6A18, SLC6A19, SOWAHC, TEK, TUSC1, ZNF254, ZNF675, ZNF681
Column: 13073_2018_529_MOESM2_ESM.xlsx-MASTER-05-Gene_Symbol
Caption: structural variations that might lead to gene fusions. On average, coverage was 133× and 1**2**  Summary of NCT MASTER cohort. (XLSX 334 kb)

Genes (1408): AAR2, AASDH, ABCA4, ABCA7, ABCB10, ABCC11, ABHD12, ABHD16B, ABT1, ACAA1, ACADVL, ACAP3, ACBD3, ACKR5, ACOT1, ACP6, ACRV1, ACSM4, ACSS1, ACSS2, ACTA1, ACTL10, ACTL7A, ACTN2, ACTR5, ACVR2A, ADAM11, ADAM30, ADAM33, ADAMTS1, ADAMTS14, ADAMTSL4, ADGRA2, ADGRB2, ADGRG2, ADIG, ADISSP, ADORA3, ADRA1D, AEBP1, AFF1, AGAP2, AGPAT2, AGRN, AGT, AGTRAP, AHCY, AHNAK2, AK1, AKAP9, ALDH1L1, ALPK3, ALS2, AMPD3, ANGPT4, ANK2, ANKEF1, ANKLE1, ANKRD11, ANKRD17, ANKRD34A, ANKRD35, ANKRD52, ANO9, ANP32E, ANXA9, AP2A2, AP5S1, APH1A, APMAP, APOBEC3G, APOF, AR, ARAP2, ARC, ARF1, ARHGAP22, ARHGAP31, ARHGAP33, ARHGAP4, ARHGAP40, ARHGAP44, ARHGAP9, ARHGEF17, ARHGEF25, ARHGEF3, ARID1A, ARID1B, ARID4B, ARMCX2, ARMCX5, ARNT, ARV1, ASCC3, ASIP, ASNS, ASXL1, ATAD3A, ATAD3B, ATAD3C, ATOSA, ATP11B, ATP13A2, ATP1A1, ATP23, ATP5F1B, ATP5F1E, ATRN, AURKAIP1, AVIL, AVP, B3GALNT2, B3GALT6, B4GALNT1, BACC1, BAG6, BANF2, BAX, BAZ1B, BAZ2A, BBS10, BCAR3, BCAS1, BCKDHA, BCL2L1, BCL2L13, BCL9, BCL9L, BCS1L, BDP1, BEX1, BEX2, BEX3, BEX4, BEX5, BFSP1, BHLHA15, BLCAP, BLMH, BLOC1S1, BMP2, BNIPL, BOLA1, BPI, BPIFA1, BPIFA2, BPIFA3, BPIFB1, BPIFB2, BPIFB3, BPIFB4, BPIFB6, BRAT1, BRIP1, BRMS1L, BRSK2, BSN, BTBD3, BTBD6, BTN3A1, BTN3A2, C1QTNF12, C1orf159, C1orf198, C1orf35, C1orf54, C1orf56, C20orf141, C20orf144, C20orf173, C20orf202, C20orf203, C2CD4D, C2orf80, C3, C6, C6orf132, CA14, CACNA1H, CACNA1I, CACNA2D2, CACNG1, CADM1, CALCR, CALD1, CAMK2A, CAMSAP3, CAPN9, CARD11, CBFA2T2, CCDC178, CCDC73, CCDC88B, CCM2L, CCNL2, CCNP, CCSAP, CD101, CD151, CD160, CD2, CD200R1, CD63, CD93, CDC25B, CDC42BPA, CDC42EP4, CDC42SE1, CDH2, CDH7, CDHR5, CDK11B, CDK13, CDK14, CDK2, CDK4, CDK5RAP1, CDS2, CEACAM7, CELF3, CELSR1, CEND1, CENPB, CENPC, CEP250, CERS2, CFAP20, CFAP61, CGN, CHAF1A, CHD1, CHD1L, CHD6, CHGB, CHID1, CHMP4B, CHRNB4, CHST6, CHST8, CIART, CLDN14, CLEC4G, CLK3, CLSTN2, CMTR1, CNBD2, CNGA3, CNKSR1, CNPY2, CNTN3, CNTNAP5, COA6, COBLL1, COG1, COG2, COIL, COL18A1, COL27A1, COL4A1, COL6A2, COL6A3, COL7A1, COMMD7, COQ10A, COQ8A, CORO1C, COX4I2, COXFA4L2, CPNE1, CPSF4L, CPT1C, CPTP, CPXM1, CRACDL, CRACR2B, CRCT1, CRLS1, CRNKL1, CRNN, CRY2, CS, CSNK2A1, CSPG4, CSRP2, CST1, CST11, CST2, CST3, CST4, CST5, CST7, CST8, CST9, CST9L, CSTF3, CSTL1, CT47B1, CTBP1, CTDSP2, CTDSPL, CTNNBL1, CTSD, CTSK, CTSS, CTSZ, CUL7, CUX1, CYP17A1, CYP27B1, CYP4F2, DCLK3, DCLRE1B, DCTN2, DDIT3, DDRGK1, DDX24, DEAF1, DEFB115, DEFB116, DEFB118, DEFB119, DEFB121, DEFB123, DEFB124, DENND1A, DENND1C, DEPDC5, DFFA, DGKA, DHX35, DIAPH3, DIP2A, DISC1, DLEC1, DLGAP3, DLGAP4, DNAAF10, DNAAF5, DNAAF9, DNAH10, DNAH11, DNAJC10, DNAJC14, DNAJC2, DNMT3B, DOCK4, DPAGT1, DPH5, DRD4, DSCAM, DSG1, DSN1, DSP, DSTN, DTD1, DTX3, DTX3L, DTYMK, DUSP15, DUSP8, DVL1, DYNC1H1, DYNLRB1, DZANK1, E2F1, E2F7, EAPP, EBF4, ECM1, EDARADD, EDEM2, EEA1, EEF1AKMT3, EFCAB6, EGLN1, EIF2S2, EIF4G1, EIF6, EMILIN3, ENAM, ENSA, ENTPD6, ENTPD8, EPB41L1, EPB42, EPHX1, EPM2AIP1, EPS8L2, ERBB3, ERGIC3, ERO1B, ESF1, ESRP2, ESX1, ESYT1, EVX1, EXOC3, EXOC8, EXOSC9, EXTL1, F2, FAM110A, FAM174A, FAM199X, FAM47B, FAM89A, FASTKD5, FAT1, FBLN2, FBXL17, FBXL8, FCGR1A, FCGR3A, FERMT1, FGD6, FHOD1, FILIP1L, FKBP15, FKBP1A, FLG, FLG2, FLRT3, FLT3LG, FMO5, FOXA2, FOXN3, FOXO1, FOXP1, FOXS1, FRK, FRMD7, FRMPD2, FSAF1, FXR2, GABPB2, GABRB2, GAK, GAL3ST2, GALNT15, GALNT2, GALR1, GARIN5B, GASK1A, GATD1, GCN1, GDAP2, GDF11, GDF5, GDPD2, GDPD4, GDPD5, GFRA4, GGA3, GGPS1, GGT7, GGTLC1, GHRH, GID4, GIN1, GINS1, GJA1, GJA5, GJA8, GJC2, GLI1, GLS2, GMFG, GNAS, GNG4, GNPAT, GNRH2, GOLGA4, GOLPH3L, GORASP2, GPCPD1, GPHRA, GPHRB, GPN3, GPNMB, GPR137B, GPRASP1, GPRASP2, GPRASP3, GPRIN1, GRM4, GSS, GTF3C5, GUK1, GZF1, H2AC18, H2AC19, H2AC20, H2AC21, H2AC25, H2BC18, H2BC21, H2BC26, H2BW1, H2BW2, H3-3A, H3-4, H3C13, H3C14, H3C15, H4C14, H4C15, HADHA, HAO1, HAO2, HCK, HCN4, HEATR1, HEATR4, HENMT1, HERC6, HES4, HES7, HIF1A, HIPK4, HJV, HM13, HMCN1, HMGCS1, HMGCS2, HORMAD1, HP1BP3, HPN, HRNR, HS3ST1, HSD17B6, HSD3B1, HSD3B2, HSPA12B, HSPA1L, HTR1F, HYAL1, IBA57, ID1, IDH3B, IDH3G, IFT52, IGFN1, IKZF4, IL1RAPL2, IL21R, IL23A, IL27RA, IMPG1, INCA1, INHBC, INHBE, INSM1, INSM2, INTS11, IPO5, IQCN, IQSEC1, IRF2BP1, IRF2BP2, IRF7, ISG15, ISM1, ITCH, ITGA10, ITGA7, ITGA9, ITGAD, ITGAE, ITPA, ITPKB, ITPR2, IVL, IWS1, JAG1, JCAD, JMJD4, JMJD7-PLA2G4B, JPH3, KAZN, KCNA3, KCNB1, KCNH3, KCNIP1, KCNJ14, KCNJ4, KCNK1, KCNK4, KCNMB1, KCNT1, KCTD13, KCTD16, KDM2B, KDM7A, KHDRBS3, KIAA1755, KIAA1958, KIF16B, KIF3B, KIF5A, KIRREL1, KIZ, KLHL17, KLHL40, KMT2A, KMT2D, KPLCE, KPRP, KRIT1, KRTAP5-1, KRTAP5-2, KRTAP5-3, KRTAP5-4, KRTAP5-5, KRTAP5-6, KSR2, LAMP5, LARS1, LBP, LCE1A, LCE1B, LCE1C, LCE1D, LCE1E, LCE1F, LCE2A, LCE2B, LCE2C, LCE2D, LCE3A, LCE3B, LCE3C, LCE3D, LCE3E, LCE4A, LCE5A, LCE6A, LCP2, LCT, LEFTY1, LEFTY2, LELP1, LGALS8, LIG1, LIN9, LINGO4, LIX1L, LNX1, LONRF3, LPIN3, LRIT1, LRP1, LRP10, LRRC56, LRRFIP2, LRRN4, LYSMD1, LYST, LZTS3, MACIR, MACROD2, MAFB, MAGI3, MAN1A2, MANBAL, MAP10, MAP1LC3A, MAP3K2, MAP3K4, MAPK8, MAPRE1, MARCHF9, MARCO, MAVS, MBD6, MCC, MCL1, MCM2, MCM3, MCM8, MDC1, MDN1, MECP2, MED17, MED18, MEOX2, METTL1, MGAT4B, MGME1, MIA2, MIB2, MICOS10-NBL1, MIMS1, MINDY1, MIP, MIXL1, MKKS, MLH1, MLLT11, MMP19, MMP23B, MMP24, MOB2, MORC2, MORF4L2, MROH6, MROH8, MRPL20, MRPL24, MRPL55, MRPL9, MRPS21, MRPS26, MRPS30, MT1HL1, MTCL2, MTMR11, MTNAP1, MTOR, MTR, MTSS2, MUC16, MUC2, MUC5B, MUC6, MXRA8, MYD88, MYH1, MYH7B, MYL6, MYL6B, MYL9, MYLK2, MYO1A, MYO1H, MYO5A, MYO5B, MYO6, MYO7A, NAA20, NAB2, NABP2, NACA, NANP, NAPB, NAPSA, NAV2, NBEA, NBPF10, NBPF11, NBPF12, NBPF14, NBPF15, NBPF8, NBPF9, NCKAP5, NCOA5, NCOA6, NDRG3, NDUFAF5, NECAB3, NEGR1, NELFCD, NEMP1, NFATC1, NFIA, NFKB1, NFS1, NGFR, NIBAN1, NID1, NINL, NKX2-2, NKX2-4, NKX6-1, NNAT, NOC2L, NOL4L, NOP2, NOP56, NOTCH2, NPAP1, NPAT, NPC1L1, NPEPL1, NPW, NR4A2, NRK, NSFL1C, NSRP1, NTPCR, NTRK1, NUDT12, NUDT17, NUP133, NXF2, NXF2B, NXF3, NXPH4, NXT1, NYAP1, OAZ3, OBSCN, OGDHL, OLFM2, OR10A7, OR10P1, OR10Q1, OR2G2, OR4C6, OR4D1, OR4F16, OR4F29, OR4F3, OR5AR1, OR5AU1, OR5D14, OR6C1, OR6C2, OR6C3, OR6C4, OR6C6, OR6C65, OR6C68, OR6C70, OR6C74, OR6C75, OR6C76, OR9K2, ORMDL2, OS9, OSBPL8, OSGEPL1, OTOR, OTUD7B, OVOL2, OXA1L, OXT, P2RX4, PA2G4, PABIR3, PACSIN2, PAK5, PAM, PAN2, PANK1, PANK2, PAOX, PARP1, PAWR, PAX1, PBRM1, PCDH15, PCDHA9, PCDHB4, PCDHGA4, PCED1A, PCNA, PCNX2, PCSK2, PDE1C, PDE4DIP, PDRG1, PDS5B, PDYN, PDZK1, PDZRN4, PERM1, PET117, PEX11B, PEX11G, PEX14, PGAP3, PGBD5, PGLYRP3, PGLYRP4, PGM2, PHF20, PHF21A, PHGDH, PHRF1, PI4KB, PIAS3, PIBF1, PID1, PIDD1, PIGO, PIGU, PILRB, PIP4K2C, PIP5K1A, PITPNM2, PITX1, PKD1L1, PLAGL2, PLCB1, PLCB4, PLCD1, PLCG1, PLD2, PLEC, PLEKHA7, PLEKHN1, PLEKHO1, PLOD3, PLP1, PLXNA3, PMEL, PNPLA2, PNPLA3, PNPLA6, POFUT1, POGZ, POLR1A, POLR2L, POLR3C, POLR3F, POLR3GL, PPARGC1B, PPIAL4A, PPIAL4C, PPIAL4D, PPIAL4E, PPIAL4F, PPIAL4G, PPIP5K2, PPP1R16B, PPP2R2B, PPP2R5A, PPP6R1, PPP6R3, PRAME, PRC1, PRDM10, PRELID3B, PRICKLE3, PRIM1, PRKAB2, PRKAR1B, PRMT2IP, PRND, PRNP, PROCR, PROKR2, PROP1, PRPF3, PRR7, PRR9, PRRT2, PRSS38, PRSS56, PRUNE1, PSEN2, PSMB4, PSMC3, PSMD4, PSMF1, PTGES3, PTGFRN, PTGR3, PTPRA, PTPRT, PTX3, PUS1, PUSL1, PWWP3B, PXMP4, PYCR2, PYGB, PYM1, QPRT, QTRT1, R3HDM2, RAB11FIP3, RAB40A, RAB40AL, RAB4A, RAB5B, RAB5IF, RAB9B, RAD21L1, RADX, RAF1, RALGAPA1, RALGAPA2, RALGAPB, RALY, RAPGEF5, RASD1, RASSF2, RBBP4, RBBP9, RBCK1, RBL1, RBM12, RBM34, RBM39, RBM8A, RBMS2, RBP3, RDH16, RDH5, REG4, REM1, RERE, REV3L, RFX5, RGMB, RGS12, RHBDF1, RHBDF2, RHOBTB1, RHOU, RIIAD1, RIN2, RIPK4, RMDN3, RNASET2, RNF115, RNF186, RNF187, RNF213, RNF24, RNF41, ROCK1, ROMO1, RORC, RPAP1, RPL22, RPL41, RPL5, RPLP2, RPN2, RPRD1B, RPRD2, RPS26, RPS8, RPTN, RRBP1, RREB1, RRS1, RSPH10B, RSPO4, RTL3, RTL6, RUMY2, RUMY4, RUNX1, RYR2, S100A10, S100A11, S100A12, S100A8, S100A9, S1PR5, SACK1C, SACK1D, SACK1H, SAMD11, SAMHD1, SARNP, SBK2, SBNO1, SCAF11, SCAND1, SCN1A, SCN4A, SCNM1, SCNN1D, SCP2D1, SCRT2, SCT, SCUBE1, SDCBP2, SDE2, SDF4, SDK2, SDR9C7, SEC14L1, SEC22B, SEC23B, SEL1L2, SELENBP1, SEMA6C, SEPTIN12, SEPTIN9, SERPINA7, SERPINB2, SETBP1, SETD1B, SETDB1, SF3B4, SFMBT2, SH3BP2, SH3BP5L, SHANK3, SHH, SHISA2, SHKBP1, SHLD1, SHMT2, SHQ1, SIGLEC1, SIGLEC5, SIN3B, SIPA1, SIPA1L2, SIRPA, SIRPB1, SIRPB2, SIRPD, SIRPG, SIX4, SLA2, SLC12A9, SLC13A5, SLC22A6, SLC23A2, SLC24A3, SLC25A21, SLC25A22, SLC25A53, SLC2A1, SLC32A1, SLC35E2B, SLC35F3, SLC38A10, SLC38A8, SLC39A11, SLC39A5, SLC43A1, SLC44A4, SLC45A4, SLC4A11, SLC4A2, SLC52A3, SLC60A2, SLC6A16, SLC6A19, SLCO4C1, SLCO6A1, SLIT2, SLK, SLX4IP, SMAP2, SMARCC2, SMARCE1, SMCP, SMOX, SMTN, SNAP25, SNAP47, SNPH, SNRPB, SNRPB2, SNTA1, SNX27, SNX5, SORBS2, SORCS1, SORD, SOS1, SOX8, SPAG17, SPAG4, SPATA31H1, SPEF1, SPEF2, SPRR1A, SPRR1B, SPRR2A, SPRR2B, SPRR2D, SPRR2E, SPRR2F, SPRR2G, SPRR3, SPRR4, SPRTN, SPRYD4, SPTA1, SPTLC3, SPTSSA, SRC, SRCAP, SREBF2, SRRM2, SRXN1, SSBP2, SSBP4, SSTR2, SSTR4, SSU72, ST8SIA4, STAC, STAC3, STAMBP, STARD5, STAT2, STAT6, STIM1, STK35, STUM, STX16, SUN5, SUOX, SUPT6H, SURF2, SV2A, SYNDIG1, SYNPO2, SYT3, TAC3, TADA2B, TAF5L, TALDO1, TAOK2, TARBP1, TARS2, TAS1R3, TASP1, TBC1D20, TBCE, TBR1, TBX15, TCEAL1, TCEAL2, TCEAL3, TCEAL4, TCEAL5, TCEAL6, TCEAL7, TCEAL8, TCEAL9, TCF15, TCF3, TCHH, TCHHL1, TDRD10, TDRKH, TECTA, TENM3, TENT5C, TEX13A, TFAM, TGFBR2, TGIF2, TGIF2-RAB5IF, TGM2, TGM3, TGM6, THBD, THEM4, THEM5, TIMELESS, TIPE2, TIPE3, TIPRL, TLDC2, TLX3, TM9SF4, TMC2, TMEM175, TMEM230, TMEM239, TMEM240, TMEM245, TMEM278, TMEM31, TMEM63A, TMEM74, TMEM74B, TMEM80, TMOD4, TMPRSS9, TMSB15A, TMSB15B, TMT1B, TMX4, TNFAIP8L2-SCNM1, TNFRSF18, TNFRSF4, TNFRSF9, TNRC6C, TOLLIP, TOMM20, TOP1, TP53, TP53INP2, TPST2, TPX2, TRAIP, TRANK1, TRERF1, TRIM11, TRIM17, TRIM24, TRIM45, TRIM67, TRIM77, TRIO, TRMT6, TRPC4AP, TRPM3, TSFM, TSNAX, TSPAN31, TSPAN4, TTC13, TTC14, TTC17, TTF2, TTI1, TTLL10, TTLL7, TTLL9, TTN, TUBB1, TUBGCP4, TUBGCP6, TUFT1, TXNIP, TYW1B, UBE2J2, UBE2O, UBE2S, UBE3B, UBOX5, UBR4, UPF1, UPF3A, UQCC1, URB2, USP20, USP5, UTP20, UTRN, VCF1, VEZF1, VILL, VIPR2, VPS16, VPS45, VPS72, VSTM2L, VSX1, VTCN1, VWA1, VWA2, WARS2, WDCP, WDFY4, WDR27, WDR3, WDR35, WDR59, WDR90, WDSUB1, WNK1, WNT2, WNT3A, WNT9A, XKR4, XKR7, XRN2, YBX3, YWHAQ, ZBED5, ZBTB39, ZBTB49, ZBTB7C, ZC3H10, ZC3H7B, ZCCHC14, ZCCHC18, ZDHHC17, ZDHHC2, ZFHX4, ZFYVE16, ZHX3, ZMAT1, ZMYM2, ZNF107, ZNF133, ZNF224, ZNF333, ZNF337, ZNF341, ZNF343, ZNF44, ZNF442, ZNF469, ZNF543, ZNF579, ZNF614, ZNF629, ZNF678, ZNF687, ZNF697, ZNF735, ZNF749, ZNF782, ZNF800, ZNF839, ZNF853, ZNF99, ZP3, ZSCAN10, ZSCAN25
Column: 13073_2018_529_MOESM2_ESM.xlsx-MASTER-07-Gene_Symbol
Caption: structural variations that might lead to gene fusions. On average, coverage was 133× and 1**2**  Summary of NCT MASTER cohort. (XLSX 334 kb)

Paper: PMC5856211 (part 1 of 2)
